Source: Rummagene, which extracts columns of genes from supplementary tables. Genes are given as human symbols even where the study used another organism, and not in the table's order.

Genes (2046): AADAT, AARS1, ABAT, ABCA12, ABCA7, ABCD2, ABCG5, ABHD17B, ABHD4, ABHD6, ABL1, ABLIM3, ABT1, ACAA1, ACAT1, ACER1, ACKR2, ACLY, ACMSD, ACOD1, ACOT4, ACR, ACSF3, ACSL5, ACSM6, ACSS2, ACTL6A, ACTN2, ACTN3, ACTN4, ACVR2A, ADAM10, ADAMTS1, ADAMTS13, ADAMTS6, ADCY2, ADCY3, ADCY4, ADCY5, ADCY8, ADCY9, ADCYAP1, ADD1, ADGRF5, ADGRG3, ADGRL1, ADGRV1, ADH7, ADIPOQ, ADK, ADM, ADNP, ADORA1, ADORA2A, ADORA2B, ADPRM, ADRA1A, ADRA2A, ADRA2B, ADRA2C, ADRB1, ADRB2, AFMID, AGER, AGO4, AGPAT2, AGPAT4, AGR2, AGT, AGTR2, AIF1, AIFM1, AK1, AKR1B1, AKR1B10, AKR1C1, AKR1D1, AKT1, AKT1S1, AKT2, ALAD, ALAS1, ALDH1A1, ALKBH3, ALMS1, ALOX15, ALPL, AMHR2, AMIGO1, AMPD3, AMT, ANAPC1, ANAPC5, ANG, ANK2, ANLN, ANO6, ANO9, ANXA1, ANXA2, ANXA4, ANXA5, AP1S3, AP2A2, AP4M1, APC, APC2, APEX1, APLN, APOA1, APOA2, APOA4, APOB, APOBEC1, APOBEC3D, APOC2, APOC3, APOE, APOH, APP, APPL1, APRT, ARC, ARCN1, AREG, ARF1, ARF6, ARG1, ARG2, ARHGAP35, ARHGAP4, ARHGEF4, ARHGEF9, ARID1A, ARID2, ARIH2, ARL1, ARL2BP, ARL4A, ARL6IP1, ARL6IP5, ARPC1A, ARRB2, ARX, ASAH1, ASAP1, ASCL1, ASF1A, ASIC2, ASPM, ASS1, ASTL, ASTN2, ASXL1, ATAD5, ATF4, ATG3, ATG7, ATIC, ATM, ATP12A, ATP1B2, ATP1B3, ATP5F1A, ATP5F1C, ATP5F1E, ATP5PO, ATP6V1F, ATP7B, ATP8A1, ATRX, AURKA, AURKB, AUTS2, AVIL, AVPR1A, AVPR2, AXL, B2M, B3GNT2, B4GALNT2, B4GAT1, BACE1, BAD, BAG1, BAHD1, BAIAP2, BASP1, BAX, BBC3, BCAP31, BCL2, BCL2L1, BCL3, BCL6, BCR, BECN1, BEND3, BIN1, BLOC1S4, BLZF1, BMERB1, BMF, BMP2, BMP5, BMP7, BOK, BPIFA1, BPIFA2, BRAF, BRCA1, BRINP3, BSG, BTBD9, BUB3, C1QBP, C1QC, C1QTNF1, C1QTNF5, C2CD3, C4B, C5AR1, C8B, C9orf72, CA6, CACNA1C, CACNA1F, CACNA1G, CACNB2, CACNG3, CACNG8, CADM1, CALB2, CALCOCO2, CALM1, CALM2, CALML6, CALR3, CAMK2B, CAMK2D, CAMSAP3, CAP1, CAP2, CARD10, CARD11, CARD16, CARM1, CARNMT1, CASC3, CASK, CASP12, CASP3, CASQ1, CASQ2, CASR, CASS4, CAV1, CAV3, CAVIN3, CBFB, CBR1, CBX8, CCDC24, CCDC69, CCDC71L, CCDC88A, CCK, CCL14, CCL2, CCL25, CCL27, CCL3, CCN1, CCN3, CCNA2, CCNI, CCNT2, CCR1, CCR2, CCR5, CCR9, CCT2, CCT7, CD109, CD160, CD177, CD200R1, CD209, CD300A, CD34, CD36, CD3G, CD40LG, CD46, CD52, CD68, CD86, CD96, CDADC1, CDC14C, CDC42, CDC42EP1, CDC42EP4, CDCA2, CDHR2, CDK12, CDK4, CDK5, CDK5RAP2, CDK6, CDK7, CDK9, CDKN1A, CDKN1B, CDKN1C, CDKN2B, CDKN3, CDT1, CDX1, CDX4, CEACAM1, CEACAM3, CEBPA, CECR2, CEL, CELF1, CELSR2, CENPF, CENPH, CENPQ, CEP131, CEP152, CEP290, CEP43, CEP63, CETN1, CETN2, CFAP100, CFAP73, CFL1, CFLAR, CHADL, CHCHD10, CHCHD4, CHDH, CHM, CHMP1A, CHMP2B, CHMP5, CHMP7, CHP1, CHRM3, CHRNA3, CHRNA7, CHRNB2, CHRNB3, CHST11, CHUK, CIB1, CIP2A, CIRBP, CITED1, CITED2, CLASP1, CLASP2, CLC, CLCN1, CLDN5, CLEC16A, CLEC4A, CLEC4M, CLIC1, CLIC2, CLIC4, CLN6, CLPS, CLRN1, CLTC, CLU, CMPK1, CNEP1R1, CNGB1, CNOT1, CNOT4, CNOT6L, CNOT8, CNOT9, CNPY3, CNR1, CNTF, CNTN4, CNTNAP1, CNTNAP2, COL11A1, COL16A1, COL1A1, COL1A2, COL27A1, COL3A1, COL4A5, COL5A1, COL7A1, COL8A2, COMT, COPS6, CORO1A, CORO1B, COX11, COX19, CPAP, CPEB3, CPNE9, CPS1, CPSF1, CPT1B, CR1, CRB2, CREB1, CRHBP, CRIPTO3, CRISPLD1, CRKL, CRTAM, CRX, CRY2, CRYAB, CRYBA1, CRYBB2, CRYGB, CRYGD, CRYM, CSF1, CSF1R, CSF2, CSF3, CSGALNACT2, CSK, CSKMT, CSNK1A1, CSNK1D, CSNK1E, CSNK2A1, CSNK2A2, CSNK2B, CST9, CSTF2, CTC1, CTCF, CTF1, CTHRC1, CTLA4, CTNNA1, CTNNA3, CTNNB1, CTPS1, CTSG, CTSV, CTTN, CUX1, CXADR, CXCL10, CXCL12, CXCL16, CXCL8, CXCR2, CXXC4, CYB5A, CYBA, CYBB, CYLD, CYP11B2, CYP19A1, CYP1A2, CYP24A1, CYP26A1, CYP26C1, CYP27B1, CYP2D6, CYP2E1, CYP3A5, CYP4F2, CYP4V2, CYP7A1, DAB2, DACT1, DAPK2, DAPK3, DAZ1, DCN, DCSTAMP, DCTN1, DCTN2, DCTN3, DCUN1D3, DDHD2, DDIAS, DDR1, DDX17, DDX19B, DDX39B, DEF8, DEFA3, DEFB103A, DEFB104A, DEFB132, DENND1B, DEPP1, DERL3, DGAT2L6, DGKZ, DHFR, DHODH, DHRS3, DHX36, DHX9, DICER1, DIO3, DKK3, DLD, DLG4, DLL1, DLL3, DLL4, DLX1, DLX2, DLX5, DLX6, DMC1, DMD, DMKN, DMPK, DMRTC2, DMTN, DNAAF4, DNAAF5, DNAH5, DNAJB9, DNAJC10, DNASE1, DND1, DNHD1, DNM2, DNM3, DNMT1, DOCK1, DONSON, DPM1, DPYSL3, DPYSL4, DRAXIN, DRC2, DRD1, DRD2, DRD3, DRD4, DROSHA, DSC2, DSCAM, DSEL, DSG1, DTX3L, DUS4L, DUSP1, DUSP10, DUSP12, DUSP19, DUSP22, DUSP3, DVL1, DYNC1H1, DYNC1I1, DYNC2LI1, DYNLRB1, DYNLT1, DYRK1B, DYSF, E2F1, EBF2, ECE1, ECT2, EDAR, EDDM3A, EDN1, EDN3, EDNRA, EDNRB, EEF1AKMT3, EEF2K, EFNB2, EFR3A, EGF, EGFR, EGLN1, EGR3, EHD1, EHD3, EHHADH, EHMT1, EID2, EIF2AK1, EIF2AK2, EIF2B1, EIF2S1, EIF3M, EIF5A, EIPR1, ELF3, ELOVL2, EN1, ENDOG, ENG, ENO2, ENPEP, ENPP3, EP300, EPB42, EPGN, EPHA2, EPHA4, EPHA5, EPHA7, EPHB2, EPHB4, EPM2AIP1, EPN2, EPRS1, ERBB2, ERBB4, ERC1, ERCC1, ERCC2, ERCC6, ERCC8, EREG, ERN1, ERO1A, ERP29, ERRFI1, ESCO1, ESRRA, ESYT1, ETFBKMT, ETS1, ETS2, EVC, EVPL, EXOC6, EXOSC6, EXT2, EXTL2, EXTL3, F12, F2R, F2RL1, FAAH, FABP3, FABP5, FABP7, FADD, FAH, FAM3A, FANCC, FANCG, FAR2, FASLG, FASN, FASTK, FBLL1, FBXL3, FBXL5, FBXO5, FBXO7, FBXW7, FCGR1A, FCGR2B, FCHO2, FCRL3, FER, FERMT2, FES, FEZ1, FFAR3, FGA, FGB, FGD6, FGF10, FGF12, FGF13, FGF14, FGF20, FGF21, FGF23, FGF3, FGF8, FGF9, FGFR2, FGFR3, FGFR4, FGFRL1, FGR, FHIP1B, FHL1, FHL2, FIGLA, FIS1, FKBP15, FKBP1B, FKBP8, FLRT2, FLT4, FLVCR1, FMN1, FMOD, FMR1, FOLR2, FOXA2, FOXD1, FOXG1, FOXH1, FOXL2, FOXN1, FOXO1, FOXO3, FOXP3, FPR2, FRMD4B, FRMPD2, FSCN1, FSHB, FSHR, FUNDC1, FUT1, FUT9, FXYD7, FYN, FZD3, FZD4, FZD7, FZD9, G6PD, GAA, GABRA2, GABRA4, GABRB2, GAL, GALNT13, GALNT3, GAPDHS, GAS1, GAS6, GATA1, GATA2, GATA3, GATA4, GBA1, GBA2, GBA3, GBP1, GBX1, GCC2, GCG, GCH1, GCSAML, GDF11, GDF2, GDF9, GDNF, GDPD5, GET3, GFAP, GGA1, GHRL, GIGYF2, GIP, GIT1, GJA5, GJB6, GLA, GLI1, GLI2, GLI3, GLMN, GLRA1, GLRX, GNA11, GNA13, GNAI1, GNAI2, GNAS, GNB1L, GNB5, GNMT, GNRH1, GOLGA2, GOLGA4, GOT1, GPAT4, GPATCH3, GPC3, GPC5, GPD1, GPD2, GPER1, GPI, GPIHBP1, GPLD1, GPNMB, GPR174, GPR183, GPR37L1, GPR68, GPRASP1, GPRASP3, GPRC6A, GPS1, GPS2, GPSM1, GPX1, GPX2, GPX3, GRAP, GRB2, GREM1, GRHL2, GRIA1, GRIK3, GRIN1, GRIN2A, GRIN2D, GRIN3A, GRM1, GRM8, GRP, GSAP, GSG1L, GSK3A, GSN, GSPT1, GSTM3, GSX2, GTF2H4, GTF3C2, GUCA1A, GUK1, H1-0, H1-2, H1-3, H1-6, H2AX, H2BC1, H2BW2, H3C10, H3C14, H3C6, H4C15, H4C2, H4C4, HADH, HAS2, HAS3, HAVCR1, HAX1, HBEGF, HCRT, HDAC1, HDAC2, HDAC3, HDLBP, HECTD2, HECW2, HES5, HEXA, HEXIM1, HEY2, HFE, HGF, HHEX, HIF1A, HIP1R, HIPK1, HIRA, HK2, HK3, HLA-E, HLA-F, HMGB1, HMGB2, HMGCR, HMOX1, HNRNPA1L2, HOMER3, HOXA3, HOXB1, HOXB13, HOXB7, HOXB8, HP, HPN, HPSE, HPX, HRAS, HRG, HRH2, HS3ST3A1, HSF1, HSF2BP, HSPA1A, HSPA1B, HSPA6, HSPA8, HSPB1, HSPD1, HTR2A, HTR2B, HUS1, HUS1B, HYAL2, ICAM1, ICAM3, ID2, IDH3A, IFI16, IFI6, IFIT1, IFITM2, IFNA1, IFNA10, IFNA2, IFNA6, IFNE, IFNG, IFNL1, IFT172, IFT57, IGBP1, IGF1, IGF2BP1, IGF2R, IGFBP2, IGSF11, IHH, IK, IKBKG, IKZF1, IL10RA, IL12RB1, IL13, IL15, IL17D, IL17F, IL18, IL18RAP, IL1B, IL2, IL23A, IL23R, IL24, IL27RA, IL2RA, IL33, IL34, IL4, IL4R, IL6, ILK, IMPA1, INHBA, INMT, INPP5A, INPP5B, INPP5D, INPP5F, INPP5K, INTS5, INTS8, INTU, IPO7, IQGAP2, IQSEC2, IRAK3, IRF4, IRF7, IRS1, IRX2, ISL1, ITGA4, ITGA5, ITGAM, ITGB1, ITGB1BP1, ITGB8, ITPKB, ITSN1, IVL, JAG1, JAK1, JAK2, JAK3, JCAD, JHY, JMY, JPH2, JTB, JUN, JUP, KANK1, KAT2A, KAT5, KATNB1, KCNA1, KCNB1, KCNE1, KCNE2, KCNIP3, KCNJ1, KCNJ15, KCNJ2, KCNJ3, KCNJ5, KCNK4, KCNN2, KCNQ1, KCNRG, KCTD11, KDM2B, KDM5B, KDM6B, KHSRP, KIDINS220, KIF17, KIF18B, KIF1C, KIF22, KIF3B, KIF5A, KIF5B, KIF7, KIR3DL1, KIT, KLF2, KLF4, KLF5, KLF9, KLHDC8B, KLHL24, KLHL40, KLK5, KLK6, KLK8, KLRK1, KMT2C, KRT1, KRT27, KRT5, KYNU, LAG3, LAMA5, LAMB1, LAMP3, LARP1, LARS1, LATS1, LBX1, LCP1, LDLR, LDLRAP1, LEF1, LEFTY1, LELP1, LEMD2, LEP, LFNG, LGALS1, LGALS9, LHPP, LIF, LILRA4, LILRA5, LILRB1, LILRB2, LILRB4, LIMK1, LIN28A, LIPA, LLGL1, LMO4, LOC102723475, LOX, LPAR1, LPAR3, LPCAT1, LPIN1, LPL, LRIG1, LRP1, LRP2, LRP6, LRRC32, LRRC4B, LRRC55, LRRC7, LRRK2, LRRTM2, LSM1, LSM10, LSM11, LSS, LTF, LUC7L, LY96, LYN, LYPD1, LYPLA2, MAD1L1, MAD2L1, MAD2L2, MAEA, MAGEA3, MAGED1, MAGEF1, MALT1, MANF, MAOB, MAP1A, MAP1B, MAP2, MAP2K7, MAP3K11, MAP3K8, MAP6, MAP9, MAPK14, MAPK15, MAPK3, MAPK8, MAPRE1, MAPT, MARK2, MBOAT7, MBTPS2, MC3R, MCMDC2, MDFI, MDGA1, MDK, MDM4, MECP2, MED1, MEGF10, MEGF8, METAP1, METTL15, METTL21C, METTL3, MFNG, MGMT, MIA3, MID1IP1, MIDN, MIF, MIMS2, MINAR1, MINK1, MIOX, MKKS, MKS1, MLLT3, MLLT6, MMACHC, MMP14, MMP16, MMP28, MMP7, MMP9, MMRN1, MNAT1, MOGAT2, MPC1L, MPO, MPST, MR1, MRE11, MRI1, MRM1, MRPL10, MRPL18, MRPL2, MRPL35, MRPS18B, MRPS27, MSGN1, MSTN, MSX1, MSX2, MT-ATP8, MT-ND3, MT-ND6, MT2A, MT3, MTHFD1, MTHFD1L, MTHFR, MTIF2, MTMR6, MTNR1B, MTOR, MTPN, MUC7, MUL1, MYADM, MYBPC3, MYF5, MYF6, MYH14, MYH7, MYMK, MYO16, MYO5A, MYOC, MYOCD, MYOD1, MYOG, MYOM3, MZB1, N4BP2L2, NAPEPLD, NAPRT, NCAPD3, NCF4, NCKAP1, NCOA3, NCOR1, NCR3, NCS1, NDEL1, NDNF, NDRG2, NDUFAB1, NDUFB10, NDUFS7, NEB, NEDD8, NEFH, NEK10, NEK7, NELFE, NELL1, NETO1, NEUROD1, NF1, NFATC2, NFE2L1, NFKBIA, NFKBID, NFKBIZ, NHERF4, NHLRC1, NIPBL, NIPSNAP2, NKX2-3, NKX2-5, NKX6-2, NLGN2, NLRC4, NLRP1, NLRP2, NLRP3, NMB, NME4, NMUR2, NOD2, NODAL, NOG, NOL10, NOS1, NOS1AP, NOS3, NOTCH1, NOX1, NPFFR2, NPNT, NPPA, NPRL2, NPS, NR0B1, NR1D2, NR1H2, NR1H4, NRAP, NRARP, NRG1, NRG3, NRP1, NRP2, NTF4, NTHL1, NTN4, NTRK1, NTRK2, NTRK3, NTSR1, NUCKS1, NUDT16, NUP188, NUP210, NUP50, NUP58, NUP62, NUP88, NXT1, OAZ3, OCA2, ODC1, OGG1, OMG, OPHN1, OPN1MW, OPRK1, OPRL1, OR4D2, OR51E2, OR52K2, OR5T3, OR7D4, OSBPL10, OSBPL11, OSBPL2, OSBPL9, OSR1, OTOP1, OTP, OXCT1, OXSR1, OXTR, P2RX3, P2RX7, P2RY10, P2RY11, P2RY12, PADI2, PAF1, PAFAH1B1, PAK3, PAK4, PALD1, PALS1, PAM16, PARK7, PARL, PARP1, PASD1, PAX6, PAXIP1, PBK, PCBD1, PCDHB6, PCID2, PCK1, PCNA, PCSK9, PDC, PDCD10, PDE6C, PDE6D, PDGFB, PDGFRA, PDGFRB, PDK4, PDLIM5, PDPN, PDX1, PDZD7, PELI1, PELI3, PEMT, PENK, PEX26, PEX5L, PEX7, PF4, PGLYRP4, PHB2, PHF14, PHF20, PHOSPHO1, PI4K2B, PIAS3, PIBF1, PICALM, PICK1, PIGP, PIH1D1, PIK3CB, PIK3R1, PIN1, PINK1, PIR, PIWIL4, PKD1L1, PKD2, PKDCC, PKN1, PKP2, PLA2G1B, PLA2G3, PLA2G4F, PLA2R1, PLAAT3, PLAGL2, PLB1, PLCB1, PLCG2, PLCH1, PLEKHA3, PLEKHG4B, PLK1, PLK2, PLK4, PLOD3, PLXNC1, PMEL, PMEPA1, PNKD, PNKP, PNPLA8, POC1A, POFUT1, POLE3, POLE4, POLR1H, POLR2B, POLR2H, POLR2K, POLR2L, POLR3A, POLR3F, POMT1, POU3F3, POU3F4, POU4F2, PPAN, PPARA, PPARD, PPARG, PPARGC1A, PPARGC1B, PPIA, PPIAL4A, PPP1CA, PPP1CC, PPP1R36, PPP1R3G, PPP1R7, PPP1R9A, PPP2CB, PPP2R2A, PPP3R1, PRDM7, PRDX1, PRDX4, PRG3, PRICKLE1, PRKAA1, PRKAA2, PRKAG2, PRKCD, PRKCQ, PRKD2, PRLHR, PRMT1, PRNP, PROX1, PRRT2, PRTN3, PRXL2B, PSAP, PSEN1, PSEN2, PSMA3, PSMA4, PSMA5, PSMA6, PSMA8, PSMB11, PSMB4, PSMB6, PSMB9, PSMD10, PSMD14, PSME3, PSME4, PSRC1, PTAFR, PTCH1, PTGDR2, PTGER3, PTGER4, PTGES2, PTGES3, PTGR1, PTGS2, PTH, PTH1R, PTK2B, PTP4A3, PTPN2, PTPN22, PTPRC, PTPRJ, PTPRM, PTPRS, PTTG2, PVR, PXDNL, R3HDML, RAB11B, RAB14, RAB1A, RAB21, RAB23, RAB39A, RAB3B, RAB3GAP1, RAB7A, RAB8B, RACGAP1, RACK1, RAD21, RAD23A, RAD9B, RAE1, RAET1E, RAET1G, RAG1, RAG2, RAMP1, RANBP2, RAP1A, RAPGEF2, RAPGEF3, RARB, RASGRP2, RASGRP4, RB1, RBM10, RBM15B, RBM22, RBPJ, RC3H1, RC3H2, RCHY1, RCN3, RDH10, RECQL5, REG3A, RELB, REM2, REN, RER1, RET, RFLNA, RGCC, RGN, RGS14, RGS2, RHBDD1, RHEB, RHOB, RIMS1, RIMS2, RIPK1, RIPK2, RIPK3, RIPOR2, RNASE8, RNF10, RNF139, RNF217, RNF41, RNFT1, RNPEP, ROCK1, RP1, RP1L1, RPA2, RPA4, RPEL1, RPL11, RPL18A, RPL24, RPL35, RPLP0, RPS27A, RPS6KA6, RPS8, RPTOR, RRAGB, RRM2B, RTF1, RTN4, RTTN, RUFY3, RUNX1, RUVBL2, RXFP1, RXRA, S100A13, S100A8, SAMD5, SAMSN1, SASH1, SASH3, SATB2, SAXO1, SCAMP5, SCARB1, SCGB3A1, SCMH1, SCRIB, SCRT2, SCX, SDCBP, SDE2, SDHAF4, SEC22B, SEC31B, SELE, SELENOS, SELP, SEMA3A, SEMA3B, SEMA3C, SEMA4B, SEMA4C, SEMA4F, SEMA5A, SEMA6D, SERP1, SERPINA3, SERPINB9, SERPINE1, SERPINE2, SERPINF1, SERPINF2, SETD2, SETX, SF3A1, SFN, SFRP1, SGCD, SGCZ, SGMS1, SGO2, SGPL1, SGTB, SH2B2, SH3GLB1, SHANK1, SHANK2, SHANK3, SHFL, SHH, SHLD2, SHMT1, SHOX2, SHROOM2, SIAH3, SIGIRR, SIN3A, SIPA1L1, SIRPB1, SIRT1, SIRT2, SIRT3, SIRT4, SIX4, SKIC8, SKIL, SLA2, SLAMF6, SLC11A1, SLC12A5, SLC13A5, SLC18A1, SLC1A2, SLC1A5, SLC22A14, SLC22A17, SLC22A4, SLC22A5, SLC24A4, SLC25A15, SLC25A20, SLC25A25, SLC25A27, SLC25A4, SLC25A46, SLC25A5, SLC26A1, SLC26A9, SLC27A1, SLC27A3, SLC29A1, SLC30A4, SLC30A9, SLC32A1, SLC35H1, SLC38A1, SLC39A3, SLC3A1, SLC44A1, SLC44A4, SLC46A2, SLC51B, SLC5A11, SLC7A11, SLC9B1, SLIT2, SLIT3, SLITRK1, SLPI, SLX1A, SMAD1, SMAD2, SMAD4, SMAD7, SMAP1, SMARCC1, SMC5, SMCHD1, SMG6, SMG9, SMNDC1, SMPD1, SMPD2, SMPD3, SMPD4, SMPDL3A, SMPDL3B, SMYD3, SNAI1, SNAP25, SNAPIN, SNCA, SNF8, SNRNP70, SNRPA, SNTA1, SNX31, SOBP, SOCS4, SORL1, SOX11, SOX15, SOX17, SOX3, SOX5, SPACA3, SPAG11B, SPICE1, SPIDR, SPINK13, SPO11, SPON2, SPPL2B, SPRED2, SPRY2, SPTBN4, SPX, SRC, SRCIN1, SRD5A1, SRD5A2, SREBF1, SREBF2, SREK1, SRRM1, SRXN1, SSX2IP, ST14, ST6GALNAC6, STAC2, STAG1, STAP1, STAR, STARD4, STAT1, STAT3, STAT5A, STAT5B, STAT6, STEAP2, STK11, STK25, STK39, STMN2, STRA6, STRADB, STRN, STUB1, STX1B, STX4, STXBP1, STXBP6, SUCLA2, SUFU, SULF1, SUMO4, SUN3, SUPT20H, SUPT6H, SWAP70, SYCE3, SYCP2, SYK, SYNCRIP, SYNJ2BP, SYNPO, SYT1, SYT11, SYT15, SYT2, SYT6, SYT9, SZT2, TAB1, TAB2, TACC3, TACR3, TADA3, TAF12, TAF1A, TARDBP, TAS2R10, TAX1BP3, TBX15, TBX2, TBX20, TBX3, TBX5, TCF7L2, TCIRG1, TCTN3, TDRKH, TENM1, TENT5C, TERT, TESC, TET1, TEX14, TEX15, TFAP2A, TFAP2B, TFIP11, TGFB1, TGFB2, TGFB3, TGFBR1, TGFBR2, TGS1, THBS1, THBS4, THPO, THRAP3, TICRR, TIFAB, TIMP2, TIPRL, TKT, TLR10, TLR4, TLR6, TLR7, TLR8, TLX2, TMBIM1, TMBIM6, TMC2, TMEM135, TMEM259, TMEM64, TMSB15A, TNF, TNFAIP3, TNFRSF10B, TNFRSF1A, TNFRSF21, TNFSF11, TNFSF13B, TNFSF4, TNIP1, TNK2, TNKS, TNKS2, TNS2, TOGARAM1, TOLLIP, TOMM20, TOMM40, TOP2A, TOPAZ1, TOPBP1, TP53, TP53BP1, TP53BP2, TP63, TP73, TPH2, TPM1, TPPP2, TPRKB, TRAF6, TRAPPC6B, TRDMT1, TREM2, TREX1, TRIAP1, TRIM16, TRIM25, TRIM32, TRIM34, TRIM35, TRIM58, TRIM71, TRIM72, TRIM9, TRIOBP, TRMT10B, TRMT1L, TRPM4, TRPV3, TRPV4, TSC2, TSC22D3, TSG101, TSKU, TSPO, TTBK2, TTN, TUB, TUBB4A, TUSC2, TWF2, TWIST1, TWSG1, TXNIP, TYR, TYROBP, TYW3, UBB, UBC, UBE2D3, UBE2G2, UBE2J1, UBE2L3, UBE2N, UBQLN1, UBR5, UCMA, UCN, UFL1, UGCG, UHMK1, UMPS, UNC13A, UNC13D, UNC5CL, UNC5D, UNG, UPF1, UPF2, UQCR10, USB1, USH1G, USP1, USP17L2, USP17L24, USP19, USP22, USP33, USP34, USP46, USP7, VAMP3, VAMP5, VAMP8, VAPA, VAV3, VCP, VDR, VEGFC, VIL1, VIP, VPS35, VPS37A, VPS45, VPS4A, VPS4B, VPS72, VWA1, WAC, WASHC2C, WBP11, WDPCP, WDR24, WDR36, WDR46, WDR48, WDR5, WNT1, WNT2, WNT3A, WNT4, WNT5A, WNT7B, WNT9B, XBP1, XCL1, XKR4, XRCC1, XRCC6, XRN1, YAP1, YBX1, YIPF6, YWHAE, YWHAQ, YY1, ZBTB1, ZBTB16, ZC3H12A, ZC4H2, ZDHHC12, ZDHHC24, ZEB2, ZFAND5, ZFP36L2, ZFPM1, ZFPM2, ZHX2, ZNF430, ZNF451, ZNF675, ZNHIT6, ZP3, ZRANB3
Column: bt-30-1-98-supple2.xlsx-GO_BP-SUPT4H1

Genes (2026): AAMP, AARS1, ABCA1, ABCA10, ABCA12, ABCC4, ABCC8, ABCG8, ABL1, ACAN, ACD, ACER2, ACHE, ACMSD, ACO1, ACOT13, ACSF3, ACSL1, ACSL3, ACSM2A, ACTR3B, ACVR2B, ACVRL1, ADAM10, ADAM17, ADAM29, ADAMTS5, ADAMTS9, ADARB1, ADCY1, ADCY3, ADCY8, ADCY9, ADCYAP1, ADCYAP1R1, ADD1, ADH4, ADORA1, ADORA2A, ADORA2B, ADORA3, ADRA1A, ADRA2B, ADRA2C, ADRB2, ADSL, AFG3L2, AFM, AGER, AGO1, AGPAT2, AGR2, AGT, AGTR2, AHI1, AICDA, AIF1, AK2, AKAP13, AKAP6, AKAP8L, AKIRIN1, AKR1A1, AKR1C2, AKT1, AKT2, ALAS2, ALDH7A1, ALK, ALKAL1, ALOX12, ALOX15, AMBP, AMY2A, ANAPC10, ANAPC4, ANGPT1, ANK2, ANKLE2, ANKRD27, ANKRD53, ANKRD6, ANO1, ANP32B, ANXA1, ANXA2, ANXA3, ANXA6, AOAH, AOC1, AOC3, AP2B1, AP2M1, AP3M1, APC2, APCS, APEX1, APIP, APOA1, APOA2, APOA4, APOA5, APOBEC3H, APOC1, APOC2, APOC3, APOD, APOE, APOF, APP, APPL2, AQP1, AQP11, AR, ARAP1, ARC, ARFRP1, ARG1, ARG2, ARHGAP33, ARHGAP6, ARHGEF10, ARHGEF10L, ARHGEF16, ARHGEF19, ARHGEF2, ARID4A, ARL3, ARPC1A, ARRB1, ASH1L, ASPM, ASZ1, ATF2, ATF4, ATF5, ATG7, ATG9B, ATN1, ATP1A2, ATP1A4, ATP1B3, ATP4B, ATP5F1D, ATP5IF1, ATP5PB, ATP6V1F, ATP8A1, ATP8A2, ATP9B, ATR, ATRAID, ATXN3, AURKB, AVIL, AVP, AVPR2, B3GALT6, B3GAT3, B3GNT8, B9D1, BACE2, BAD, BAG4, BAIAP2, BAMBI, BASP1, BATF2, BAX, BBS4, BBS7, BCAS2, BCAS3, BCDIN3D, BCL2, BCL2L1, BCL6, BCOR, BCR, BDKRB1, BDKRB2, BECN1, BEND3, BFAR, BID, BLOC1S3, BLOC1S5, BMP10, BMP4, BMP5, BMP7, BMPR1B, BMS1, BOLA2B, BPNT2, BRAF, BRCA1, BRCA2, BRPF3, BTBD17, BTN2A2, BTNL3, BUB1, C12orf57, C1QBP, C1QTNF1, C1QTNF2, C4BPA, C5AR2, C8G, CA2, CA7, CACNA1C, CACNA1I, CACNG2, CACNG7, CACTIN, CADM1, CALM1, CALM2, CALM3, CALY, CAMK2B, CAMK2D, CAMSAP1, CAMSAP3, CAP1, CAPG, CAPN2, CAPRIN1, CARD18, CARD8, CARD9, CARM1, CARMIL2, CARTPT, CASK, CASP3, CASQ1, CASR, CAV1, CBFB, CCAR2, CCDC40, CCDC42, CCDC85B, CCL15, CCL19, CCL2, CCL26, CCL3, CCL5, CCN1, CCN2, CCN3, CCNA2, CCND1, CCNE2, CCNH, CCNO, CCR2, CCR3, CCR7, CCSAP, CCT4, CCT6A, CCT6B, CCT7, CD109, CD14, CD19, CD200R1, CD207, CD209, CD22, CD28, CD300A, CD320, CD36, CD40, CD74, CD81, CDA, CDAN1, CDC37, CDC42, CDC45, CDC6, CDC7, CDC73, CDH18, CDH26, CDIPT, CDK4, CDK5, CDK6, CDK8, CDK9, CDKL5, CDKN1A, CDKN1B, CDKN1C, CDKN2B, CDKN2C, CDX2, CEBPA, CELA3A, CELF4, CEMIP2, CENPA, CENPM, CENPN, CENPV, CEP120, CEP126, CEP192, CEP295, CEP76, CETN1, CETN2, CETP, CFAP251, CFAP410, CFL1, CFLAR, CFTR, CGA, CGAS, CHCHD3, CHD5, CHD8, CHEK1, CHERP, CHKA, CHMP1B, CHMP2B, CHMP3, CHMP4C, CHMP6, CHN1, CHRM1, CHRM2, CHRNA3, CHRNB1, CHRNB2, CHRNB4, CHST12, CHST5, CHSY1, CHTF18, CHTOP, CIB1, CIDEB, CISH, CIT, CITED1, CITED2, CKB, CLASP2, CLCN1, CLCN3, CLDN1, CLDN16, CLDN19, CLEC4G, CLEC4M, CLIC2, CLN3, CLN6, CLPTM1, CLU, CMKLR1, CNDP2, CNGA3, CNGB1, CNKSR3, CNOT6L, CNOT8, CNR1, CNTF, CNTFR, COA6, COA8, COL17A1, COL18A1, COL1A1, COL1A2, COL20A1, COL23A1, COL2A1, COL3A1, COL4A6, COL5A2, COL6A3, COLEC10, COMMD7, COPE, COPS5, COQ8B, CORO1A, CORO1C, COX10, COX11, COX15, COX18, COX5B, CPA3, CPAP, CPEB2, CPEB3, CPEB4, CPS1, CPSF4, CPT1A, CPT2, CR1, CR2, CRABP2, CRAT, CRB2, CRCP, CREB1, CREB3L1, CRH, CRHBP, CRIPT, CRIPTO, CRISPLD2, CRTC2, CRYAB, CRYBA2, CRYBB3, CRYZL2P-SEC16B, CSF1, CSF2, CSF3, CSF3R, CSNK1D, CSNK1E, CSNK1G2, CSNK2A1, CSNK2A2, CSPG5, CSRNP1, CSRP3, CTBP1, CTBP2, CTCFL, CTDNEP1, CTH, CTHRC1, CTLA4, CTNNB1, CTNND1, CTNS, CTSC, CTSH, CTSK, CUBN, CUX2, CX3CL1, CX3CR1, CXCL1, CXCL10, CXCL14, CXCR1, CXCR2, CYB561, CYB5R3, CYBA, CYBB, CYLD, CYP1B1, CYP27B1, CYP2E1, CYP4B1, CYP4F3, CYP8B1, DAAM2, DAB2, DAB2IP, DACH1, DAND5, DAPK2, DAXX, DAZL, DCLRE1C, DCN, DCP2, DDB1, DDHD2, DDIT3, DDRGK1, DDT, DDX1, DDX25, DDX47, DEFA1B, DEFA4, DEFB1, DEFB114, DENND1A, DERL3, DERPC, DGAT2, DGKA, DHX58, DIPK2A, DIS3, DISC1, DKC1, DKK1, DKK2, DLAT, DLC1, DLG1, DLG5, DLL1, DLL4, DLST, DLX1, DLX5, DMP1, DMPK, DMRT1, DMRT3, DMTN, DNAAF19, DNAAF3, DNAH17, DNAJA1, DNAJB12, DNAJC18, DNAJC30, DNASE1L3, DNM2, DNM3, DNMT3A, DNPH1, DPM2, DPP4, DPPA3, DPYSL3, DRC4, DRD1, DRD2, DROSHA, DSC2, DSCAM, DSG2, DSTN, DTNBP1, DTX3L, DUOX1, DUSP10, DUSP19, DUSP3, DUSP4, DVL1, DVL2, DYDC1, DYNC1I2, DYNLL1, DYNLL2, DYRK3, E2F4, E2F7, EBF2, ECI2, ECT2, EDN1, EDN2, EDNRA, EDNRB, EEF2K, EFEMP1, EFNA5, EFNB1, EFNB2, EFNB3, EGF, EGFL7, EGFLAM, EGFR, EGLN1, EGR2, EHD1, EID2, EIF2AK2, EIF2B4, EIF2S1, EIF3E, ELANE, ELL3, ELOVL3, EME1, EMILIN1, EML1, EML2, EMX1, ENG, ENO1, ENO3, ENTPD7, EP300, EPAS1, EPB41L3, EPHA3, EPHA4, EPHA5, EPHA7, EPHB1, EPHB2, EPHB3, EPO, EPPIN, EPS15L1, EPS8L1, EPS8L3, ERBB2, ERBB3, ERCC2, ERCC4, ERCC6, ERCC8, EREG, ERLEC1, ERLIN2, ERN2, ESR1, ESRP1, ESRRB, ETFBKMT, ETS1, ETV2, EVI2B, EXOG, EXOSC5, EXTL3, EYA1, F2, F2R, F2RL1, F7, FABP1, FABP4, FABP5, FABP9, FADD, FANCM, FAP, FARS2, FASN, FAT1, FBH1, FBL, FBN1, FBXO5, FBXO7, FBXW7, FBXW8, FCGR2B, FDXACB1, FEN1, FEZ2, FEZF2, FFAR2, FFAR3, FGA, FGB, FGF1, FGF10, FGF13, FGF18, FGF19, FGF20, FGF21, FGF4, FGF9, FGFR1, FGFR4, FGG, FGR, FHL1, FIGNL1, FKBP1A, FKBP1B, FKBP4, FKBP8, FKBPL, FLCN, FLG, FLNA, FLRT1, FLT1, FLT3, FLVCR1, FMR1, FNDC3A, FOLR1, FOLR3, FOS, FOSB, FOXA2, FOXC1, FOXF1, FOXF2, FOXI1, FOXJ1, FOXN4, FOXO3, FOXO4, FOXP1, FOXP2, FOXP3, FOXS1, FRZB, FSHR, FSTL3, FUS, FUT2, FXYD6, FYN, FZD1, FZD10, FZD5, FZD7, G3BP1, G6PD, GAB1, GABRA3, GABRA5, GABRB3, GABRR3, GADD45G, GAK, GALM, GALNT1, GALNT8, GALNT9, GART, GATA1, GATA2, GATA3, GATA5, GATA6, GBA1, GBA3, GBF1, GBX2, GC, GCG, GCHFR, GCK, GCKR, GCN1, GDF11, GDF15, GDF2, GDF5, GDF9, GDI1, GDNF, GDPD1, GDPD3, GEM, GFI1, GH1, GHRH, GHRHR, GHRL, GHSR, GJA1, GJC2, GLI3, GLRB, GLRX2, GLUD1, GLUL, GMFG, GML, GNA11, GNA15, GNAI3, GNB1, GNPTAB, GNRH1, GOT2, GPAM, GPAT4, GPC1, GPC4, GPIHBP1, GPR149, GPR15, GPR17, GPR183, GPR35, GPR37L1, GPR75, GPRASP3, GPRC5B, GPS2, GPX2, GPX3, GRAMD2A, GRB7, GREM1, GRIA1, GRIA2, GRIK4, GRIK5, GRIN1, GRIN2B, GRIN2C, GRIN3B, GRIPAP1, GRM2, GSC, GSK3A, GSK3B, GSTO1, GSX2, GTPBP3, GTSE1, GUK1, H1-2, H1-3, H1-4, H2BC21, H3C11, H3C2, H4C5, H4C6, HADHA, HAMP, HAO2, HAP1, HBB, HBEGF, HCLS1, HCN2, HCRT, HCRTR1, HDAC1, HDAC2, HDAC4, HECTD4, HECW1, HEG1, HEPHL1, HES1, HEXB, HEXIM1, HEY2, HFE, HGF, HIF1A, HIF1AN, HIPK2, HLA-DMB, HLA-F, HLA-G, HMG20B, HMGB1, HMGB2, HMGN1, HMOX1, HNRNPK, HNRNPM, HNRNPU, HOMER2, HOOK1, HOXA1, HOXA11, HOXA7, HOXB13, HOXB2, HOXB8, HOXC10, HOXD11, HPN, HPRT1, HPSE, HRC, HRH1, HRH3, HS3ST2, HSD3B1, HSF1, HSP90AB1, HSPA1B, HSPA2, HSPA5, HSPB6, HSPBP1, HSPD1, HSPG2, HTATIP2, HTR1B, HTR2A, HTT, HUS1, HVCN1, HYAL2, ICAM1, ID2, ID3, ID4, IDH3B, IFI16, IFIT1, IFIT5, IFITM3, IFNA13, IFNA2, IFNA7, IFNB1, IFNG, IFNL1, IFT122, IFT172, IFT25, IFT27, IFT52, IFT54, IGF1, IGF2BP1, IGF2BP3, IGFBP5, IGSF9, IGSF9B, IKBKB, IKZF1, IL10, IL12A, IL15, IL17RA, IL18, IL18RAP, IL1B, IL1R1, IL1RAP, IL23A, IL23R, IL34, IL4, IL4R, IL6, IL6R, IL6ST, ILK, IMPA2, INAVA, ING2, INPP5B, INPP5F, INPP5J, INPPL1, INS, INSIG1, INTS14, IPO7, IPPK, IQCB1, IQGAP2, IRAG2, IRAK3, IRF1, IRF7, IRF8, IRGM, IRS2, ISL1, IST1, ITGA1, ITGA2B, ITGA7, ITGAM, ITGAV, ITGB1, ITGB2, ITLN1, ITM2C, ITPKA, ITPKB, ITPR1, JADE2, JAG1, JAK3, JARID2, JMY, JPH3, JSRP1, JUP, KANK1, KAT5, KATNB1, KCNA1, KCNA2, KCNAB1, KCNH2, KCNIP2, KCNJ16, KCNJ4, KCNJ8, KCNMA1, KCNQ1, KCNRG, KCNU1, KDF1, KDM1A, KDM1B, KDM2B, KDM4A, KDR, KEAP1, KHK, KIF14, KIF17, KIF1B, KIF25, KIF3A, KIF4A, KIF4B, KIF5B, KIT, KLF2, KLHDC3, KLHL1, KLHL20, KLHL22, KLKB1, KLRC2, KLRG1, KPNB1, KRT1, KRT14, KRT16, KYAT1, LACRT, LAMB2, LAMB3, LAMP1, LARP1, LATS1, LCAT, LCE1A, LCK, LCMT1, LDLRAD3, LDLRAP1, LEF1, LEP, LGALS7B, LGALS9, LGMN, LHX8, LIG4, LILRA2, LILRA5, LILRB2, LIM2, LIPC, LIPG, LMAN1, LMO1, LMOD2, LMTK3, LOX, LOXL1, LPIN1, LPL, LRFN5, LRP1, LRP5, LRRC32, LRRK2, LSM11, LSM3, LTBP1, LTF, LTN1, LY96, LYN, LYZ, MAD2L2, MAGEA3, MALRD1, MALSU1, MALT1, MAOB, MAP10, MAP1LC3C, MAP2K6, MAP3K2, MAPK1, MAPK10, MAPK11, MAPK14, MAPK15, MAPK7, MAPK8IP3, MARVELD2, MARVELD3, MATN4, MAVS, MBD3L5, MC4R, MCF2L, MCL1, MCM9, MCPH1, MDP1, MECP2, MED1, MEF2C, MEGF8, MEIOB, MERTK, MEST, MET, METAP1, MFRP, MGAT3, MGAT5, MGLL, MICB, MID1, MIEF2, MIF, MIS12, MLH1, MLXIPL, MLYCD, MMP12, MMP14, MMP16, MMP26, MMP28, MMP8, MMP9, MPHOSPH10, MRAP2, MRNIP, MRPL15, MRPL4, MRPL42, MRPL44, MRPS17, MSH2, MSH4, MSH6, MST1, MSTN, MSX1, MSX2, MT-CO2, MT-ND4, MT3, MTERF4, MTFR1, MTHFD1, MTHFD2, MTHFR, MTMR3, MTMR7, MTNR1B, MTOR, MTPN, MTR, MTRR, MUC15, MYB, MYBBP1A, MYC, MYCL, MYD88, MYF6, MYH6, MYL2, MYLK, MYO5A, MYOC, MYOD1, N4BP2L2, NABP2, NACC1, NAF1, NANOGP8, NAPRT, NASP, NBR1, NCBP1, NCBP2, NCF2, NCKAP1, NCKAP1L, NCOR2, NDC80, NDE1, NDEL1, NDRG1, NDUFA13, NDUFAF2, NDUFB1, NDUFC1, NDUFS1, NECAB2, NECTIN2, NECTIN3, NEDD1, NEDD4, NEFL, NEK2, NEK6, NEUROG1, NF1, NF2, NFAM1, NFATC1, NFATC3, NFATC4, NFE2L2, NGEF, NGF, NIPBL, NISCH, NKAP, NKX2-1, NKX3-1, NKX3-2, NLGN1, NLGN3, NLRP10, NLRP12, NLRP3, NMT2, NMU, NNMT, NNT, NOD1, NODAL, NOP53, NOS1, NOS1AP, NOTCH2, NPC1, NPC2, NPFF, NPHP4, NPM1, NPPA, NPPC, NPR3, NPTN, NPVF, NPY2R, NR2E1, NR2F6, NR4A2, NR4A3, NR5A1, NRAP, NRARP, NRG1, NRP1, NRXN1, NSD1, NSD2, NSMCE1, NSUN4, NSUN6, NT5C1A, NT5C3B, NTRK2, NTSR1, NUDT12, NUP155, NUP62, NUP88, NUP98, NUS1, NXNL2, OCRL, OGDH, OGG1, OGT, OLFM4, OLIG2, OMA1, OPA1, OPRK1, OPRL1, OPRM1, OR11H7, OR13F1, OR2H2, OR56A5, OR5I1, OR5P2, OR7G1, OSBPL1A, OSM, OSR1, OTUD4, OTX2, OVGP1, OXT, P2RX2, P2RX7, P2RY1, P2RY6, PABIR1, PABPC1, PACSIN2, PACSIN3, PADI2, PAK1IP1, PAK3, PAK4, PANK1, PAQR3, PARK7, PARN, PARP1, PARP14, PAWR, PAX2, PAX8, PAXIP1, PBLD, PCDHB4, PCGF2, PCNA, PCSK5, PCSK6, PDE4D, PDE6A, PDE6C, PDGFA, PDGFB, PDGFD, PDGFRB, PDK2, PDLIM5, PDP1, PDP2, PDPK1, PDPN, PDZD7, PEX1, PEX10, PEX2, PF4, PFKM, PFN1, PGAM4, PGF, PGM3, PGP, PHACTR3, PHB2, PHF1, PI4K2A, PIAS3, PID1, PIGN, PIH1D1, PIK3CG, PIK3R1, PIK3R2, PIM1, PINK1, PINX1, PIP5KL1, PIPOX, PITPNC1, PITX3, PIWIL2, PKD2L2, PKDREJ, PKP2, PLA2G2C, PLA2G2D, PLA2G2E, PLA2G2F, PLA2G4A, PLA2R1, PLAC1, PLAT, PLCB1, PLD6, PLEK2, PLEKHM2, PLG, PLIN5, PLK1, PLK2, PLK3, PLK4, PLN, PLOD1, PLPP7, PLSCR2, PLTP, PLXNA3, PLXNA4, PLXNB3, PLXND1, PM20D1, PMF1, PML, PNKD, PNLDC1, PNLIPRP2, PNPLA3, PNPLA6, PNPLA8, POLB, POLR2A, POLR2C, POLR2I, POLR2L, POLR3F, POLR3G, POM121, POPDC1, POR, POSTN, POT1, POU5F1, PPARA, PPAT, PPIAL4C, PPIB, PPL, PPP1CB, PPP1R15A, PPP1R3G, PPP2R1A, PPP2R3C, PPP3CA, PPP4R2, PPT1, PRAG1, PRAMEF27, PRDM1, PRDM5, PRDM7, PRDM9, PRDX2, PRDX3, PRDX4, PRELID1, PRKAA1, PRKAA2, PRKAR1A, PRKCA, PRKCD, PRKCH, PRKCQ, PRKN, PRMT2, PRMT5, PRNP, PRPF39, PRR5L, PRRT2, PRRX1, PRUNE1, PSAP, PSEN1, PSMA1, PSMA4, PSMA5, PSMA6, PSMA7, PSMA8, PSMB10, PSMB5, PSMB7, PSME4, PSMG2, PTAFR, PTCH2, PTEN, PTGER1, PTGES, PTGS2, PTH, PTHLH, PTK2, PTK2B, PTN, PTPA, PTPN11, PTPN2, PTPN22, PTPN3, PTPN6, PTPRC, PTPRF, PTPRO, PTX3, PUM2, PUS10, PVR, PVRIG, PXDNL, PXYLP1, PYCARD, PYGB, PYHIN1, RAB10, RAB11FIP2, RAB21, RAB29, RAB31, RAB32, RAB38, RAB6A, RAB6B, RAB7B, RACK1, RAD1, RAD51, RAD9A, RAG1, RALBP1, RAMP1, RAN, RAP1A, RAPGEF1, RAPSN, RARA, RARG, RARS1, RASGRP1, RBCK1, RBM14, RBM24, RBM38, RBP4, RBPJ, RBPMS2, RC3H1, RC3H2, RCAN1, RDH10, RDH12, RDX, RECQL5, REG3G, RELN, RET, RFC1, RFTN1, RFX6, RGCC, RGN, RGS14, RGS4, RHOA, RHOC, RHOG, RHOQ, RHOV, RIDA, RIF1, RIMBP2, RIMBP3C, RIMS1, RIOK1, RIOK2, RIPK1, RIPK2, RIPPLY1, RIPPLY2, RITA1, RMI2, RNF10, RNF169, RNF181, RNF185, RNF186, RNF207, RNF41, ROBO1, ROCK1, ROCK2, ROMO1, ROR1, ROR2, RORA, RPA3, RPA4, RPE65, RPGRIP1L, RPL13A, RPL19, RPL7, RPP14, RPS10, RPS2, RPS27A, RPS6KA5, RPS6KB1, RRAGD, RRM2B, RRP1B, RRS1, RSPO1, RTEL1, RTF1, RTN4RL1, RXFP2, RXRA, RYBP, RYR2, S100A8, SAA1, SALL1, SAMM50, SCAMP5, SCAP, SCARB1, SCGB3A1, SCMH1, SCN11A, SCN1B, SCO2, SCRIB, SCX, SEC14L1, SEC23B, SEC24A, SEC24B, SEC31A, SEC63, SELENOK, SELENOM, SELENOS, SELPLG, SEMA3B, SEMA3C, SEMA3F, SEMA4D, SEMA5A, SEMA6D, SEMA7A, SEPHS2, SERINC3, SERPINA3, SERPINE2, SESN2, SESN3, SETD7, SFN, SFRP1, SFRP2, SFRP4, SGIP1, SGMS1, SGMS2, SGO1, SH2B2, SH3GL1, SH3GL3, SH3GLB1, SHANK3, SHH, SHISA6, SHLD3, SHMT1, SHMT2, SHOC1, SHOX2, SHPRH, SHTN1, SIN3A, SIRPA, SIRPB1, SIRT1, SIRT2, SIRT3, SIX3, SKI, SKIC3, SKOR1, SLC12A6, SLC12A7, SLC16A10, SLC16A12, SLC17A3, SLC17A7, SLC18A2, SLC1A6, SLC22A13, SLC22A7, SLC23A2, SLC24A5, SLC25A10, SLC25A24, SLC25A37, SLC26A7, SLC27A2, SLC2A4, SLC2A8, SLC30A9, SLC35A1, SLC36A1, SLC39A2, SLC39A7, SLC40A1, SLC43A1, SLC45A2, SLC46A1, SLC67A1, SLC6A6, SLC9A1, SLC9A4, SLIT2, SLITRK3, SLITRK6, SLX4, SMAD3, SMAD5, SMAD6, SMAD7, SMCHD1, SMN1, SMO, SMPD3, SMPDL3B, SMURF1, SNAI2, SNAP29, SNAP47, SNAPIN, SNCAIP, SNF8, SNW1, SOCS1, SOCS5, SOD1, SOD2, SORBS1, SORBS2, SOSTDC1, SOX8, SOX9, SPACA3, SPG11, SPI1, SPIN1, SPINK5, SPINT3, SPOCK3, SPP1, SPRED1, SPRY2, SPRY3, SPTLC1, SPTY2D1, SRARP, SRC, SRD5A1, SRF, SRGAP2, SRXN1, SS18L1, ST13, ST6GALNAC6, ST8SIA6, STAC3, STAM2, STAMBP, STAR, STARD3, STAT5B, STAT6, STEAP2, STK11, STK25, STK38, STMN1, STMN2, STOM, STOML2, STPG4, STRC, STUB1, STX12, STX19, STX1A, STX1B, STXBP1, STXBP4, SUCNR1, SULT1A4, SULT6B1, SUMO1, SUN2, SUN3, SUPT5H, SWAP70, SYBU, SYCP1, SYS1, SYT11, SYT4, SYT6, SYT9, SYTL2, SYVN1, SZT2, TAB2, TAB3, TAC1, TACC3, TADA2A, TAF6L, TAF7, TAMM41, TAOK3, TAS2R14, TAS2R3, TASOR, TBC1D3E, TBK1, TBL1XR1, TBP, TBR1, TBX1, TBX3, TBX5, TBXT, TCAF1, TCF3, TCIRG1, TCTN1, TEAD1, TEK, TENT4A, TERF2, TERT, TESC, TEX101, TEX12, TEX14, TFAP2A, TFDP1, TGFB1, TGFB2, TGFB3, TGFBR1, TGFBR2, TGM1, THOC5, TIMP3, TIPRL, TIRAP, TJP2, TKTL1, TLE1, TLR2, TLR3, TLR5, TLR6, TLR7, TLR8, TLR9, TMBIM1, TMEFF2, TMEM127, TMEM161A, TMEM64, TMOD4, TMSB15B, TNF, TNFRSF10A, TNFRSF13C, TNFRSF1B, TNFRSF21, TNFSF14, TNFSF4, TNIP1, TNP1, TOMM20L, TP53, TP53BP2, TP63, TP73, TPCN2, TPI1, TPR, TRA2A, TRAF2, TRAF3IP2, TRAK1, TREX1, TRIAP1, TRIB1, TRIM16, TRIM25, TRIM32, TRIM38, TRIM46, TRIM6, TRIM63, TRMT112, TRPM2, TRPM4, TRPV3, TRPV4, TSHR, TSLIG3A, TSPAN6, TSPO, TSPOAP1, TTC3, TTC7B, TTN, TTPA, TUBB4B, TULP1, TUSC2, TUT4, TWIST1, TWSG1, TXN, TXNIP, TXNL4A, TYRO3, TYRP1, U2AF1L4, UBD, UBE2G2, UBE4B, UBN1, UBXN2B, UCHL1, UCHL5, UCKL1, UCP2, UFD1, UFSP2, UGT8, UMPS, UNC13A, UNG, UPF1, UPP1, USP17L2, USP33, USP44, USP46, USP51, UTS2R, VAMP7, VAMP8, VANGL2, VASH1, VAT1, VAV3, VCPKMT, VEGFA, VIL1, VIM, VPS13C, VPS33A, VPS35, VPS4A, VPS51, VSTM2A, VWA1, WAC, WAS, WASF1, WASF3, WDPCP, WDR18, WDR19, WDR62, WDR72, WDR81, WFIKKN2, WNK1, WNT1, WNT10B, WNT11, WNT2B, WNT3A, WNT4, WNT5A, WNT9B, WT1, WWC2, XBP1, XCL1, XPA, YAP1, YWHAE, YWHAG, ZAP70, ZBTB1, ZBTB18, ZBTB20, ZBTB7B, ZC3H11D, ZC3H12A, ZC3H8, ZC4H2, ZDHHC23, ZEB2, ZFP36, ZFP36L1, ZFYVE16, ZNF277, ZNF366, ZNF385B, ZNF513, ZNF683, ZPBP2, ZPR1
Column: bt-30-1-98-supple2.xlsx-GO_BP-SUPT5H

Paper: PMC8724844 (part 21 of 138)
